Source: Rummagene, which extracts columns of genes from supplementary tables. Genes are given as human symbols even where the study used another organism, and not in the table's order.

Genes (11): FUT1, FUT2, FUT3, FUT4, FUT5, FUT6, FUT7, FUT8, FUT9, POFUT1, POFUT4
Column: main.nxml-Table_1-Gene; main.nxml-Table_2-Gene

Paper: PMC12355916
